Paper: PMC10231792
Gene lists read by software from the paper's tables and supplementary files (Rummagene). Names were converted to human gene symbols, whatever the organism studied; row order is not kept.

Column: pgen.1010760.s013.xlsx-Table_S4-Human_Protein
Caption: differentially expressed following pan-neuronal expression of αSyn in the adult brain (Fig 5 and **S4 Table**)  Fly homologs of proteins encoded by human lysosomal storage disorder (LSD) genes are dysregulated in α-synuclein (αSyn) transgenic flies.Results from differential expression analysis are shown, based on mass spectrometry proteomics from αSyn vs. control flies. 15 out of 22 differentially-expressed proteins were up-regulated in αSyn flies.(XLSX)  Click here for additional data file
Genes (27): ARSB, CTSA, CTSB, CTSD, CTSF, CTSK, DNAJC5, GBA1, GLA, GLB1, GNS, GUSB, HEXA, HGSNAT, IDUA, LAMP2, LIPA, MAN2B1, MANBA, NAGLU, NPC1, NPC2, PPT1, PSAP, SCARB2, SGSH, SUMF1

Column: pgen.1010760.s010.xlsx-Table_S1-Unnamed_0
Caption: enriched for variants associated with PD risk (n = 51 loci, p = 0.0011) (**S1 Table**)  Common variants associated with Parkinson’s disease (PD) risk are enriched in lysosomal storage disorder (LSD) genes.The multi-marker analysis of genomic annotation (MAGMA) tool [17] was used to test for enrichment among LSD gene sets (top) or 51 separate genes (bottom). As a sensitivity analysis, the LSD gene set tests were repeated following exclusion of either GBA or the top 3 genes (GBA, SCARB2, IDUA).(XLSX)  Click here for additional data file
Genes (51): AGA, ARSA, ARSB, ASAH1, ATP13A2, CLN3, CLN5, CLN6, CLN8, CTNS, CTSA, CTSD, CTSF, CTSK, DNAJC5, FUCA1, GAA, GALC, GALNS, GBA1, GLB1, GM2A, GNPTAB, GNS, GRN, GUSB, HEXA, HEXB, HGSNAT, HYAL1, IDUA, KCTD7, LIPA, MAN2B1, MANBA, MCOLN1, MFSD8, NAGA, NAGLU, NEU1, NPC1, NPC2, PPT1, PSAP, SCARB2, SGSH, SLC17A5, SMPD1, ST3GAL5, SUMF1, TPP1

Column: pgen.1010760.s014.xlsx-Table_S5-Human_Gene
Caption: also S1 Fig for comprehensive results from validation tests of all other genes/alleles, and **S5 Table**  Detailed statistical output from locomotor testing.(XLSX)  Click here for additional data file
Genes (13): CTSD, DNAJC5, GBA1, GLB1, GNPTAB, IDS, IDUA, LIPA, MAN2B1, MANBA, NPC1, SCARB2, SMPD1

Column: pgen.1010760.s012.xlsx-Table_S3-Human_Gene
Caption: interference (RNAi) and other available alleles (mean of ~3 independent experimental manipulations per gene; **S3 Table**)  Genetic reagents for manipulation of fly homologs of human lysosomal storage disorder genes.259 genetic strains targeting 86 fly genes were tested, including RNA-interference (RNAi) and classical loss-of-function alleles. Detailed genotype information, the source of each line, and FlyBase ID are noted. Note: some of the RNAi lines tested in this study have been discarded by stock centers and may no longer be available. NA, not applicable.(XLSX)  Click here for additional data file
Genes (32): AGA, ARSB, CLN3, CTNS, CTSA, CTSD, CTSF, CTSK, DNAJC5, GBA1, GLA, GLB1, GNPTAB, GNS, GUSB, HGSNAT, IDS, IDUA, LAMP2, LIPA, MAN2B1, MANBA, MCOLN1, MFSD8, NAGA, NAGLU, NPC1, NPC2, SCARB2, SGSH, SMPD1, SUMF1

Column: pgen.1010760.s011.xlsx-Table_S2-Human_Gene
Caption: 1. Out of 53 human LSD genes [8], 39 (74%) are conserved in flies (**S2 Table**)  Conservation of Lysosomal Storage Disorder Genes in Drosophila.Human and fly gene homologs are shown, along with level of conservation based on the Drosophila Integrated Ortholog Prediction Tool [66]. 86 fly gene homologs were tested in this study. For 6 genes, genetic reagents were not available for testing: Fuca, Hexo2, CG42638, Ppt1, CG42638 and CG40006.(XLSX)  Click here for additional data file
Genes (49): AGA, ARSA, ARSB, ASAH1, CLN3, CLN5, CLN6, CLN8, CTNS, CTSA, CTSD, CTSF, CTSK, DNAJC5, FUCA1, GAA, GALC, GALNS, GBA1, GLA, GLB1, GM2A, GNPTAB, GNS, GRN, GUSB, HEXA, HEXB, HGSNAT, IDS, IDUA, LAMP2, LIPA, MAN2B1, MANBA, MCOLN1, MFSD8, NAGA, NAGLU, NEU1, NPC1, NPC2, PPT1, PSAP, SCARB2, SGSH, SMPD1, SUMF1, TPP1
